Paper: PMC6460563
Source: Rummagene, which extracts columns of genes from supplementary tables. Genes are given as human symbols even where the study used another organism, and not in the table's order.

Column: 41431_2018_291_MOESM9_ESM.txt--hgnc_symbol
Caption: Supplemental Table S1
Genes (106): ELF4 INTS6L WWC3 GRIPAP1 TMEM164 MORF4L2 RBM3 PNMA3 GDI1 ZRSR2 CHST7 TIMM17B TMEM187 DOCK11 CFP MOSPD2 AIFM1 SLC9A6 REPS2 ZBTB33 G6PD ITM2A CXorf65 PHF8 IL13RA1 LAMP2 MBNL3 TMSB4X SH2D1A NHSL2 TRAPPC2 SLC25A5 FHL1 ACOT9 TXLNG CD40LG SUV39H1 MAGEH1 PABIR2 EBP IRAK1 TASL C1GALT1C1 HTATSF1 MECP2 MTMR1 BEX4 CYBB FAM3A TLR8 MED12 ZNF185 RPL10 NAA10 DKC1 SLC38A5 GAB3 PJA1 RTL8A UBA1 PHKA2 MAGED2 CCDC22 GK SEPTIN6 SOWAHD MPP1 DNASE1L1 MSL3 DDX3X FLNA LDOC1 SH3BGRL ZFX SAT1 CD99L2 CYSLTR1 WDR13 MSN TCEAL4 HCFC1 TFE3 PUDP CA5B RPS4X ARHGAP4 NONO RPS6KA3 TBL1X ZMYM3 NBDY MAGED1 FMR1 ATP6AP1 SSR4 XIAP BTK KDM6A PLXNA3 TIMP1 ZNF75D UBL4A EIF2S3 SNX12 ABCD1 TRMT2B

Column: 41431_2018_291_MOESM9_ESM.txt--ensembl_gene_id
Caption: Supplemental Table S1
Genes (107): ZNF185 SLC9A6 IRAK1 TIMP1 TAFAZZIN MSN HCFC1 FMR1 AIFM1 EBP MPP1 HTATSF1 SLC38A5 CYBB BEX4 PHKA2 CCDC22 TBL1X IL13RA1 FAM3A PNMA3 SSR4 REPS2 BTK MORF4L2 DKC1 GRIPAP1 TLR8 EIF2S3 ATP6AP1 SH2D1A RTL8A MECP2 ZMYM3 CXorf65 MAGEH1 RPS6KA3 TCEAL4 WWC3 TASL ZFX MED12 SOWAHD CD40LG ARHGAP4 FHL1 CD99L2 MTMR1 TMEM164 DOCK11 WDR13 UBL4A PHF8 ZBTB33 CYSLTR1 PUDP SLC25A5 TRMT2B UBA1 TXLNG NHSL2 PJA1 SAT1 DDX3X DNASE1L1 MAGED1 GK RPS4X LDOC1 CHST7 NONO LAMP2 TFE3 KDM6A G6PD TIMM17B CFP ACOT9 TMEM187 RBM3 SUV39H1 TRAPPC2 ITM2A XIAP MAGED2 PLXNA3 ZRSR2 SEPTIN6 CA5B MOSPD2 MSL3 NAA10 SNX12 NBDY PABIR2 TMSB4X INTS6L ELF4 C1GALT1C1 FLNA ZNF75D SH3BGRL ABCD1 MBNL3 GDI1 GAB3 RPL10
